Source: Rummagene, which extracts columns of genes from supplementary tables. Genes are given as human symbols even where the study used another organism, and not in the table's order.

Genes (6): CDH1, GATA3, KMT2C, MAP3K1, PIK3CA, TP53
Column: pgen.1006279.s008.xlsx-Sheet1-Unnamed_2
Caption: in these recurrently mutated breast cancer genes are often mutually exclusive [46,47] (Fig 1A, **S1 Table**)  Mutual Exclusivity Analysis of Most Frequent Breast Cancer Mutations in TCGA and METABRIC Data.(XLSX)  Click here for additional data file

Genes (6): CDH1, GATA3, KMT2C, MAP3K1, PIK3CA, PTEN
Column: pgen.1006279.s008.xlsx-Sheet1-Unnamed_3

Genes (21): BLNK, CCKBR, CD5, CEACAM6, EVX2, HIGD1A, ILF2, OR1L3, OR2T12, OR51G1, OR51V1, PASD1, PM20D1, RFPL4B, RSRC1, SLC25A44, SLC25A53, SMG8, SPRTN, STAG3, ZNF578
Column: pgen.1006279.s009.xlsx-Sheet1-Unnamed_1
Caption: that the highest number of response genes was associated with GATA3 mutations (Fig 1D, **S2 Table**)  Response Genes from TCGA Segmentation Analysis of Eight Breast Cancer Genes.(XLSX)  Click here for additional data file

Genes (180): ACAT2, ACSF2, ACTL6A, ADAMTS8, AJAP1, AKR1B10, ANXA3, AOAH, ARHGAP11A, ASPM, ASTE1, ATP5F1B, AURKA, BCO2, BMAL1, BUB1B, C4orf46, CACNA1G, CALML3, CAND1, CAST, CCL19, CCL22, CCNE1, CCNP, CCNT1, CCR7, CD22, CD300LF, CD8B, CENPL, CENPO, CEP126, CITED4, CKAP4, CMC4, CMSS1, CPA3, CRMP1, CSRNP1, CYP3A5, DENND1C, DIAPH3, DMRTC1B, DNM3, DPPA4, DYNLL2, EBI3, ECT2, EDN1, EGR1, EGR2, ERCC6L, EVA1C, EVC, EYA1, FAXDC2, FBXL16, FOXM1, FSAF1, FTSJ3, GAGE1, GAPT, GDE1, GDI2, GEM, GUCY2C, GZMK, HOXD12, HPCAL4, HPGDS, HTATSF1, ISG20L2, KCNJ5, KIF2A, KPNA2, KRT73, LRRC56, LSAMP, LUZP2, MAD2L1, MALL, ME1, MKKS, MPHOSPH10, MTFR2, NHS, NICN1, NKRF, NLRP12, NRXN1, NSF, OGFOD3, OR2G6, OR6M1, OR8A1, ORAI3, OS9, PAM, PELI1, PER1, PGAP2, PIBF1, PJVK, PLA2G10, PLXDC1, POLR1A, PPFIBP1, PPIL3, PPP1R3E, PPP4R1, PPP4R3A, PRB3, PRICKLE2, PSAP, PSMD14, PTGS2, PTPN21, RAB37, RACGAP1, RAI2, RAN, RAP2C, REPS2, RFWD3, RLN1, RPN2, RRP1B, RSU1, SCHIP1, SFT2D2, SGO1, SHCBP1, SHROOM2, SIRT3, SLC15A1, SLC25A45, SNX1, SPAG5, SRPRB, SRSF5, SSX3, STARD13, STK26, STON2, SULF2, SUPT20H, SUPT6H, TDG, TDRKH, TESPA1, TIMELESS, TIMM17A, TIMM8A, TOMM70, TPX2, TRO, TTK, TUBA1C, TXLNB, UBA2, UBQLN4, UGP2, UQCC6, URB2, USP39, UTS2, UXS1, VDR, VIPR1, VPS18, VWA5A, WDR6, WDR74, WNT5A, WSB2, ZKSCAN7, ZNF660, ZNF677, ZNF747
Column: pgen.1006279.s009.xlsx-Sheet1-Unnamed_2

Genes (201): ACAT2, ACSF2, ACTL6A, ADAMTS8, AJAP1, AKR1B10, ANXA3, AOAH, ARHGAP11A, ASPM, ASTE1, ATP5F1B, AURKA, BCO2, BLNK, BMAL1, BUB1B, C4orf46, CACNA1G, CALML3, CAND1, CAST, CCKBR, CCL19, CCL22, CCNE1, CCNP, CCNT1, CCR7, CD22, CD300LF, CD5, CD8B, CEACAM6, CENPL, CENPO, CEP126, CITED4, CKAP4, CMC4, CMSS1, CPA3, CRMP1, CSRNP1, CYP3A5, DENND1C, DIAPH3, DMRTC1B, DNM3, DPPA4, DYNLL2, EBI3, ECT2, EDN1, EGR1, EGR2, ERCC6L, EVA1C, EVC, EVX2, EYA1, FAXDC2, FBXL16, FOXM1, FSAF1, FTSJ3, GAGE1, GAPT, GDE1, GDI2, GEM, GUCY2C, GZMK, HIGD1A, HOXD12, HPCAL4, HPGDS, HTATSF1, ILF2, ISG20L2, KCNJ5, KIF2A, KPNA2, KRT73, LRRC56, LSAMP, LUZP2, MAD2L1, MALL, ME1, MKKS, MPHOSPH10, MTFR2, NHS, NICN1, NKRF, NLRP12, NRXN1, NSF, OGFOD3, OR1L3, OR2G6, OR2T12, OR51G1, OR51V1, OR6M1, OR8A1, ORAI3, OS9, PAM, PASD1, PELI1, PER1, PGAP2, PIBF1, PJVK, PLA2G10, PLXDC1, PM20D1, POLR1A, PPFIBP1, PPIL3, PPP1R3E, PPP4R1, PPP4R3A, PRB3, PRICKLE2, PSAP, PSMD14, PTGS2, PTPN21, RAB37, RACGAP1, RAI2, RAN, RAP2C, REPS2, RFPL4B, RFWD3, RLN1, RPN2, RRP1B, RSRC1, RSU1, SCHIP1, SFT2D2, SGO1, SHCBP1, SHROOM2, SIRT3, SLC15A1, SLC25A44, SLC25A45, SLC25A53, SMG8, SNX1, SPAG5, SPRTN, SRPRB, SRSF5, SSX3, STAG3, STARD13, STK26, STON2, SULF2, SUPT20H, SUPT6H, TDG, TDRKH, TESPA1, TIMELESS, TIMM17A, TIMM8A, TOMM70, TPX2, TRO, TTK, TUBA1C, TXLNB, UBA2, UBQLN4, UGP2, UQCC6, URB2, USP39, UTS2, UXS1, VDR, VIPR1, VPS18, VWA5A, WDR6, WDR74, WNT5A, WSB2, ZKSCAN7, ZNF578, ZNF660, ZNF677, ZNF747
Column: pgen.1006279.s009.xlsx-Sheet1-Unnamed_3

Genes (6): C17orf67, GBA3, MCTS2, OR2W1, SF1, TG
Column: pgen.1006279.s009.xlsx-Sheet1-Unnamed_4

Genes (133): ABCB5, ACSL3, ADAD2, ALG1L2, ANKMY2, APOM, ARHGAP1, ASB5, ASMT, ASPN, ATP6V0D2, ATP7B, BTC, C12orf42, C1QTNF3, C9orf40, CATSPERG, CCDC134, CCNO, CERS3, CFAP47, CILP, COL17A1, COL3A1, COL6A3, COPS8, CPA3, CYB5A, DEFB123, DUSP23, ELOVL5, ENTPD7, EPB41L4A, ESX1, FAM131C, FTMT, FZD9, GABRP, GIP, GLDN, GPR12, GPR151, GPR15LG, GPR37, GTF3C1, GTPBP8, GXYLT2, H2AC1, HAL, HMGCS2, HNF4G, HOXC4, HOXC6, HRC, HSDL2, HUS1B, IFNGR2, IL20RA, INTS6, IQUB, IRF2, KCNA10, KCNJ13, KIF2B, KITLG, KLHL32, KLK5, KRABD5, KRT15, KRT18, KRT38, LALBA, LMO4, LPO, LRRC15, LTV1, MEIOB, MMP27, MS4A2, MTDH, MTMR8, MYORG, NAV1, NPY, NUP42, OMD, OR13D1, OR2M2, OR5M1, PAX2, PDE8B, PDZRN4, PIP, PRDM6, PRDX3, RASGEF1C, RASL11B, RDH11, RMP64, RNF133, RNF43, ROPN1, ROPN1B, RPRML, RTP4, SAMM50, SDCCAG8, SEC61G, SERPINE1, SFRP4, SLC45A2, SLC6A15, SMIM3, SNED1, SOX10, SPECC1L, SYTL4, SYTL5, TAS2R9, TBR1, TLN1, TM9SF2, TMEM170A, TMEM74, TOP2A, TP53, TPO, TPSAB1, TPST2, TRPM6, UGDH, WSCD1, ZNF578
Column: pgen.1006279.s009.xlsx-Sheet1-Unnamed_5

Genes (139): ABCB5, ACSL3, ADAD2, ALG1L2, ANKMY2, APOM, ARHGAP1, ASB5, ASMT, ASPN, ATP6V0D2, ATP7B, BTC, C12orf42, C17orf67, C1QTNF3, C9orf40, CATSPERG, CCDC134, CCNO, CERS3, CFAP47, CILP, COL17A1, COL3A1, COL6A3, COPS8, CPA3, CYB5A, DEFB123, DUSP23, ELOVL5, ENTPD7, EPB41L4A, ESX1, FAM131C, FTMT, FZD9, GABRP, GBA3, GIP, GLDN, GPR12, GPR151, GPR15LG, GPR37, GTF3C1, GTPBP8, GXYLT2, H2AC1, HAL, HMGCS2, HNF4G, HOXC4, HOXC6, HRC, HSDL2, HUS1B, IFNGR2, IL20RA, INTS6, IQUB, IRF2, KCNA10, KCNJ13, KIF2B, KITLG, KLHL32, KLK5, KRABD5, KRT15, KRT18, KRT38, LALBA, LMO4, LPO, LRRC15, LTV1, MCTS2, MEIOB, MMP27, MS4A2, MTDH, MTMR8, MYORG, NAV1, NPY, NUP42, OMD, OR13D1, OR2M2, OR2W1, OR5M1, PAX2, PDE8B, PDZRN4, PIP, PRDM6, PRDX3, RASGEF1C, RASL11B, RDH11, RMP64, RNF133, RNF43, ROPN1, ROPN1B, RPRML, RTP4, SAMM50, SDCCAG8, SEC61G, SERPINE1, SF1, SFRP4, SLC45A2, SLC6A15, SMIM3, SNED1, SOX10, SPECC1L, SYTL4, SYTL5, TAS2R9, TBR1, TG, TLN1, TM9SF2, TMEM170A, TMEM74, TOP2A, TP53, TPO, TPSAB1, TPST2, TRPM6, UGDH, WSCD1, ZNF578
Column: pgen.1006279.s009.xlsx-Sheet1-Unnamed_6

Genes (503): ABCG1, ABHD12, ABTB2, ACADVL, ACSF2, ACSL1, ACTN1, ADAT3, ADORA2A, AGR2, AGT, AHCYL2, AJUBA, AKR1D1, ALDH2, ALDOC, ALOX15B, AMZ1, ANKRD30A, ANKRD6, ANOS1, AP3S1, AP4E1, APLF, APLP2, APPBP2, APRT, ARF3, ARHGEF18, ARL1, ARL5A, ARRB1, ARSH, ASS1, ASTL, ATP2A2, ATP2C2, ATP6AP1, ATP6V1G1, ATP8A1, ATXN2, ATXN7L3B, AXIN1, B3GALNT2, B4GALNT3, B4GALT5, BAG3, BARX2, BASP1, BBOF1, BCAS1, BCAS3, BCKDK, BCL2L11, BDH2, BLNK, BMERB1, BMP8B, BPIFB2, BPNT1, BRAP, BRD2, BRD7, BSPRY, BTG2, BZW1, C10orf67, C11orf16, C17orf67, C6orf89, CACNA2D2, CACNB2, CACUL1, CAD, CALM1, CAMK2G, CAPN2, CASQ2, CBR3, CCDC157, CCDC191, CCDC32, CCNG2, CDH1, CDH7, CDK17, CEACAM16, CEACAM5, CEACAM6, CEACAM7, CEBPB, CELF3, CFAP126, CFAP20, CFAP45, CHI3L2, CHMP1A, CHMP1B, CHRNA5, CIAO1, CIBAR1, CIMAP2, CISD2, CITED4, CLEC16A, CLPTM1L, CLUL1, CMTM8, CMYA5, CNNM3, COG2, COXFA4, CPA3, CPB1, CPE, CROT, CRYBA2, CSNK2A2, CSPP1, CTCF, CTNND2, CYP4F11, CYP4F22, CYP4Z1, DBNDD1, DCAF8L1, DECR1, DEGS1, DGKE, DHX40, DIXDC1, DLG3, DLL4, DNAAF1, DNAAF11, DNAAF3, DNAH14, DNAJA2, DNAJA4, DPPA5, DSP, EAF1, EFHD1, EFNA4, EHF, EID1, EIF2AK1, EIF4E1B, ELOVL3, EMC7, EMC8, ENOPH1, EPB41, EPHA5, EPM2A, EPN3, EPPK1, ESPN, ESRRB, F7, FAM117A, FAM3B, FAM53A, FAXC, FBXO21, FBXO28, FCN2, FGF12, FHL2, FOXA1, FOXJ3, FUCA2, FURIN, FZD5, GAB1, GAB2, GABRB1, GAL3ST2, GALNT10, GATA6, GCOM1, GCSAM, GGT6, GHRH, GLA, GNB5, GNG12, GNPDA1, GOLGA2, GOLM1, GPATCH2, GPC4, GPCPD1, GRHL1, GRHL3, GRPR, GSE1, GSTA3, GTF2H5, H1-2, H1-3, H2AC17, H2BC12, H2BC17, H3C10, H4C5, H4C8, H6PD, HABP2, HACD4, HCFC1R1, HDAC2, HDHD3, HES2, HK2, HOMER3, HOXC13, HSBP1, HSD3B7, HSP90AB1, IBA57, IDH3A, IFNGR1, IFT140, IFT52, IL31RA, INTS3, IQSEC1, IRAK1BP1, IRX5, ITFG1, ITGAM, ITPK1, JMJD6, JOSD1, KAT6B, KCNG3, KCNQ4, KCNS3, KHDC1, KIAA1210, KRT7, LASP1, LCA5L, LCN12, LEO1, LETM1, LFNG, LGALS8, LIF, LRG1, LRRC46, LTBP1, LTF, LYPLAL1, MAK, MAP3K1, MAP3K6, MARK1, MAT2B, MCC, MED13, MEMO1, MEX3D, MGAM, MICAL3, MICALL1, MMP17, MOAP1, MPV17L, MREG, MRI1, MRPS23, MTCH1, MTMR11, MUC2, MYB, MYBPC1, N4BP1, NAT1, NAV1, NBPF6, NCAM2, NCK2, NDST1, NEK10, NFIL3, NHSL1, NIP7, NLRP11, NLRP9, NOL8, NOTCH3, NSG2, NTAN1, NTN1, NTN4, NUAK2, NUCB2, NUP133, NXPH1, ODF2L, OSTM1, PACSIN2, PALLD, PARD6B, PARN, PATJ, PCDH7, PCDH8, PDCL, PDE4B, PDE6B, PDGFB, PGBD5, PGLYRP2, PIK3R3, PIP4K2A, PLA2G3, PLD2, PLEKHM3, PLOD2, PMFBP1, PNPLA3, POFUT1, POU2F1, PPFIBP2, PPL, PPM1E, PPM1K, PRAG1, PRDM2, PREP, PRKAA2, PRKACB, PRR22, PRSS1, PRTN3, PTBP3, PTGER3, PTGR1, PTPRN2, PTRH2, PVALB, PYCARD, PYDC1, QSOX2, RAB11A, RABL2B, RALGAPA2, RAMP1, RBM20, RCAN1, RDH10, RELL1, RETREG1, RFK, RGS9, RHPN2, RIT1, RLIG1, RNF152, RNF38, RTN1, RUMY2, RUMY4, SBSPON, SCUBE2, SEC16B, SEC62, SEMA3C, SERINC1, SERPINB6, SERPINI1, SETD1B, SEZ6L2, SF3B3, SGK3, SGMS1, SHISA2, SIAH1, SIGLEC15, SIPA1L2, SLC14A1, SLC16A4, SLC24A3, SLC25A38, SLC30A1, SLC44A1, SLC4A10, SLC4A7, SLC51A, SLC5A6, SLC5A8, SLC9A1, SLFN12, SMAP1, SMG5, SMPDL3A, SNX22, SP5, SP6, SPATA17, SPATA6, SPSB1, SPTLC3, STARD10, STARD5, STEAP4, STK11IP, STK32B, STMN4, STXBP1, SULF1, SUPT4H1, SUSD1, SYT4, TACC2, TACO1, TAGLN2, TAX1BP3, TBC1D22B, TCF3, TECTA, TEKT2, TENT5B, TEX14, TFF3, TGFB2, THAP11, THOC6, THUMPD1, TIAM1, TIPE1, TLN2, TM4SF1, TMEM181, TMEM208, TMEM63A, TMPO, TMPRSS7, TNFRSF11B, TNFRSF12A, TNFSF15, TOM1, TP53BP2, TPM1, TPST2, TRH, TRIM31, TRIM45, TRIM6, TRIP6, TSPAN12, TSPAN13, TSPAN8, TTC22, TTC39A, TTLL1, TTLL7, TXNDC16, TXNRD1, UBE2E3, UBN1, UBQLN2, UBQLN4, UGDH, UGT3A1, UNC13D, UPRT, USP22, USP30, USP54, USP6, USP6NL, UTP4, VGF, VLDLR, VPS33B, VPS35L, VTN, WNT5A, WSB2, WWC3, WWOX, YAP1, YBX3, ZBTB18, ZBTB7C, ZDHHC13, ZDHHC2, ZFAND4, ZFP36L1, ZFP36L2, ZNF385B, ZNF469, ZNF500, ZNF703, ZNF792, ZNF804B, ZNF821, ZNG1F, ZNRF2
Column: pgen.1006279.s009.xlsx-Sheet1-Unnamed_7

Genes (363): A4GALT, ABLIM1, ACAD11, ADGRF4, ADH6, ADIPOR2, ADSS2, AGPS, AIDA, AK8, ALPK1, ALYREF, AMIGO2, AMOT, ANKRD16, ARHGEF10L, ARHGEF2, ARHGEF26, ARHGEF28, ARL15, ARSJ, ASF1A, ASIC1, ATF7IP2, ATOSA, ATP4A, ATP6AP2, BEST3, BMAL1, BMPR1B, C1orf198, C2CD4C, C3orf52, C6orf120, C6orf58, C8orf34, CABCOCO1, CABLES2, CACNA1H, CANT1, CARD14, CASD1, CBX8, CC2D1A, CCNDBP1, CCNF, CCPG1, CCR9, CD109, CD164, CENPP, CFAP221, CHD7, CHERP, CHGA, CHMP6, CHTOP, CIAO2B, CLDN12, CLIC6, CMC2, CNN3, COG1, COL9A1, COP1, COX4I1, CPLX2, CPNE7, CRAT, CRYZL1, CSMD3, CUX1, CYB561, CYB5B, CYB5D1, CYB5R4, CYSLTR1, DAPK3, DCAF4, DCAF7, DCD, DEDD, DGCR8, DIPK1C, DKK1, DNAAF19, DNAH17, DNAI4, DNAI7, DUSP16, DYNLL2, EDN2, EEF2KMT, ELL2, EMP2, ENPP3, ENPP4, ENPP5, EPB41L3, EPN2, EPOR, ERC2, ETAA1, EXOSC6, EYA3, FA2H, FAM177A1, FAM184B, FDXACB1, FDXR, FGD3, FGF13, FGL1, FLRT3, FMO5, FOXD3, FSAF1, FSTL3, G6PC1, GABARAPL2, GAD1, GALK1, GALNT6, GARIN5B, GATA4, GDPD3, GFM2, GGPS1, GINS2, GINS3, GNPAT, GOLGA6D, GOLPH3L, GPRIN2, H3-5, H3C13, HAUS8, HLA-DRB5, HSDL1, HSF2, HSPB1, IAPP, IER5, IQCK, IQGAP2, ISYNA1, ITGA6, ITGB8, ITPRIPL2, JAKMIP3, JMJD4, JUN, KANK1, KIAA1958, KLHL1, KMT5A, KRTAP5-10, LBX1, LCE2B, LCP1, LDHC, LIFR, LIMCH1, LLGL2, LMO3, LRFN1, LRIG1, LRRK1, LRTM2, LTA4H, MADD, MALT1, MANSC1, MBOAT7, MDM2, ME1, ME3, MED26, METTL2A, MGRN1, MKX, MOB4, MORC2, MORN1, MPC1, MRPS30, MSTO1, MTREX, MTURN, MVB12A, MVD, MYBL2, MYO3B, MYRIP, MYT1, NALF2, NEU4, NFIA, NGEF, NHERF1, NIBAN1, NKX3-1, NR2F6, NSUN7, NUFIP2, NUP188, NUTF2, NVL, OAZ3, OBP2A, OBP2B, ODAD3, ONECUT2, OR10J1, OR2B6, OR3A3, OR4S1, OR5F1, ORAI3, OSGIN1, PCDHGA8, PCED1B, PDCD4, PDE4DIP, PDP1, PDSS2, PEX11B, PF4V1, PFKFB4, PGLS, PHGR1, PIH1D2, PLEKHG7, PLIN5, PNPLA7, POLR2C, PPIL6, PPM1D, PRKAR1A, PROSER3, PSAP, PSMD7, PSTPIP2, PTPN13, QDPR, RAB11FIP1, RAB15, RAB29, RAB4A, RAB5B, RABL2A, RARS2, RBM34, RECQL5, REX1BD, REXO2, RFWD3, RGL3, RIC8B, RIMBP3C, RIMKLA, RNASE9, RNF144B, RNF182, RNF19A, RPS6KB1, RTN4IP1, RUNX1, RWDD1, SACK1H, SAMD1, SCGB1D2, SCNN1B, SDCCAG8, SEC14L4, SEMA3E, SH3RF2, SHISA9, SLC1A1, SLC22A23, SLC25A21, SLC28A1, SLC38A12, SLC39A1, SLC52A1, SLC6A4, SLC7A6OS, SLITRK6, SMARCAL1, SMIM8, SNAPIN, SNTB2, SNX1, SPAG5, SPANXB1, SPATA4, SPIN3, SPIRE2, ST8SIA6, STIM1, STK36, SUB1, SULT2A1, SUSD2, SWAP70, SYT10, SYT17, TAPT1, TBC1D10A, TBCK, TC2N, TCF25, TCIM, TDRD5, TERF2IP, TEX19, TGFA, TGIF2, TGM3, THRSP, TIGD2, TLK2, TLR5, TMC5, TMEM102, TMEM123, TMEM242, TMEM54, TMEM86A, TNC, TNFRSF18, TRAF4, TRAPPC2L, TRIM25, TRIM36, TRIM37, TRIM77, TROAP, TRPS1, TSEN54, TSPYL1, TSPYL4, TTC39B, UBALD1, UCK2, UGT2B7, UNK, USE1, USP10, USP32, VANGL1, VPS4A, VPS50, VTCN1, VWA5A, WDR4, ZBTB44, ZC3H18, ZMAT4, ZNF233, ZNF385A, ZNF385D, ZSCAN31
Column: pgen.1006279.s009.xlsx-Sheet1-Unnamed_8

Genes (866): A4GALT, ABCG1, ABHD12, ABLIM1, ABTB2, ACAD11, ACADVL, ACSF2, ACSL1, ACTN1, ADAT3, ADGRF4, ADH6, ADIPOR2, ADORA2A, ADSS2, AGPS, AGR2, AGT, AHCYL2, AIDA, AJUBA, AK8, AKR1D1, ALDH2, ALDOC, ALOX15B, ALPK1, ALYREF, AMIGO2, AMOT, AMZ1, ANKRD16, ANKRD30A, ANKRD6, ANOS1, AP3S1, AP4E1, APLF, APLP2, APPBP2, APRT, ARF3, ARHGEF10L, ARHGEF18, ARHGEF2, ARHGEF26, ARHGEF28, ARL1, ARL15, ARL5A, ARRB1, ARSH, ARSJ, ASF1A, ASIC1, ASS1, ASTL, ATF7IP2, ATOSA, ATP2A2, ATP2C2, ATP4A, ATP6AP1, ATP6AP2, ATP6V1G1, ATP8A1, ATXN2, ATXN7L3B, AXIN1, B3GALNT2, B4GALNT3, B4GALT5, BAG3, BARX2, BASP1, BBOF1, BCAS1, BCAS3, BCKDK, BCL2L11, BDH2, BEST3, BLNK, BMAL1, BMERB1, BMP8B, BMPR1B, BPIFB2, BPNT1, BRAP, BRD2, BRD7, BSPRY, BTG2, BZW1, C10orf67, C11orf16, C17orf67, C1orf198, C2CD4C, C3orf52, C6orf120, C6orf58, C6orf89, C8orf34, CABCOCO1, CABLES2, CACNA1H, CACNA2D2, CACNB2, CACUL1, CAD, CALM1, CAMK2G, CANT1, CAPN2, CARD14, CASD1, CASQ2, CBR3, CBX8, CC2D1A, CCDC157, CCDC191, CCDC32, CCNDBP1, CCNF, CCNG2, CCPG1, CCR9, CD109, CD164, CDH1, CDH7, CDK17, CEACAM16, CEACAM5, CEACAM6, CEACAM7, CEBPB, CELF3, CENPP, CFAP126, CFAP20, CFAP221, CFAP45, CHD7, CHERP, CHGA, CHI3L2, CHMP1A, CHMP1B, CHMP6, CHRNA5, CHTOP, CIAO1, CIAO2B, CIBAR1, CIMAP2, CISD2, CITED4, CLDN12, CLEC16A, CLIC6, CLPTM1L, CLUL1, CMC2, CMTM8, CMYA5, CNN3, CNNM3, COG1, COG2, COL9A1, COP1, COX4I1, COXFA4, CPA3, CPB1, CPE, CPLX2, CPNE7, CRAT, CROT, CRYBA2, CRYZL1, CSMD3, CSNK2A2, CSPP1, CTCF, CTNND2, CUX1, CYB561, CYB5B, CYB5D1, CYB5R4, CYP4F11, CYP4F22, CYP4Z1, CYSLTR1, DAPK3, DBNDD1, DCAF4, DCAF7, DCAF8L1, DCD, DECR1, DEDD, DEGS1, DGCR8, DGKE, DHX40, DIPK1C, DIXDC1, DKK1, DLG3, DLL4, DNAAF1, DNAAF11, DNAAF19, DNAAF3, DNAH14, DNAH17, DNAI4, DNAI7, DNAJA2, DNAJA4, DPPA5, DSP, DUSP16, DYNLL2, EAF1, EDN2, EEF2KMT, EFHD1, EFNA4, EHF, EID1, EIF2AK1, EIF4E1B, ELL2, ELOVL3, EMC7, EMC8, EMP2, ENOPH1, ENPP3, ENPP4, ENPP5, EPB41, EPB41L3, EPHA5, EPM2A, EPN2, EPN3, EPOR, EPPK1, ERC2, ESPN, ESRRB, ETAA1, EXOSC6, EYA3, F7, FA2H, FAM117A, FAM177A1, FAM184B, FAM3B, FAM53A, FAXC, FBXO21, FBXO28, FCN2, FDXACB1, FDXR, FGD3, FGF12, FGF13, FGL1, FHL2, FLRT3, FMO5, FOXA1, FOXD3, FOXJ3, FSAF1, FSTL3, FUCA2, FURIN, FZD5, G6PC1, GAB1, GAB2, GABARAPL2, GABRB1, GAD1, GAL3ST2, GALK1, GALNT10, GALNT6, GARIN5B, GATA4, GATA6, GCOM1, GCSAM, GDPD3, GFM2, GGPS1, GGT6, GHRH, GINS2, GINS3, GLA, GNB5, GNG12, GNPAT, GNPDA1, GOLGA2, GOLGA6D, GOLM1, GOLPH3L, GPATCH2, GPC4, GPCPD1, GPRIN2, GRHL1, GRHL3, GRPR, GSE1, GSTA3, GTF2H5, H1-2, H1-3, H2AC17, H2BC12, H2BC17, H3-5, H3C10, H3C13, H4C5, H4C8, H6PD, HABP2, HACD4, HAUS8, HCFC1R1, HDAC2, HDHD3, HES2, HK2, HLA-DRB5, HOMER3, HOXC13, HSBP1, HSD3B7, HSDL1, HSF2, HSP90AB1, HSPB1, IAPP, IBA57, IDH3A, IER5, IFNGR1, IFT140, IFT52, IL31RA, INTS3, IQCK, IQGAP2, IQSEC1, IRAK1BP1, IRX5, ISYNA1, ITFG1, ITGA6, ITGAM, ITGB8, ITPK1, ITPRIPL2, JAKMIP3, JMJD4, JMJD6, JOSD1, JUN, KANK1, KAT6B, KCNG3, KCNQ4, KCNS3, KHDC1, KIAA1210, KIAA1958, KLHL1, KMT5A, KRT7, KRTAP5-10, LASP1, LBX1, LCA5L, LCE2B, LCN12, LCP1, LDHC, LEO1, LETM1, LFNG, LGALS8, LIF, LIFR, LIMCH1, LLGL2, LMO3, LRFN1, LRG1, LRIG1, LRRC46, LRRK1, LRTM2, LTA4H, LTBP1, LTF, LYPLAL1, MADD, MAK, MALT1, MANSC1, MAP3K1, MAP3K6, MARK1, MAT2B, MBOAT7, MCC, MDM2, ME1, ME3, MED13, MED26, MEMO1, METTL2A, MEX3D, MGAM, MGRN1, MICAL3, MICALL1, MKX, MMP17, MOAP1, MOB4, MORC2, MORN1, MPC1, MPV17L, MREG, MRI1, MRPS23, MRPS30, MSTO1, MTCH1, MTMR11, MTREX, MTURN, MUC2, MVB12A, MVD, MYB, MYBL2, MYBPC1, MYO3B, MYRIP, MYT1, N4BP1, NALF2, NAT1, NAV1, NBPF6, NCAM2, NCK2, NDST1, NEK10, NEU4, NFIA, NFIL3, NGEF, NHERF1, NHSL1, NIBAN1, NIP7, NKX3-1, NLRP11, NLRP9, NOL8, NOTCH3, NR2F6, NSG2, NSUN7, NTAN1, NTN1, NTN4, NUAK2, NUCB2, NUFIP2, NUP133, NUP188, NUTF2, NVL, NXPH1, OAZ3, OBP2A, OBP2B, ODAD3, ODF2L, ONECUT2, OR10J1, OR2B6, OR3A3, OR4S1, OR5F1, ORAI3, OSGIN1, OSTM1, PACSIN2, PALLD, PARD6B, PARN, PATJ, PCDH7, PCDH8, PCDHGA8, PCED1B, PDCD4, PDCL, PDE4B, PDE4DIP, PDE6B, PDGFB, PDP1, PDSS2, PEX11B, PF4V1, PFKFB4, PGBD5, PGLS, PGLYRP2, PHGR1, PIH1D2, PIK3R3, PIP4K2A, PLA2G3, PLD2, PLEKHG7, PLEKHM3, PLIN5, PLOD2, PMFBP1, PNPLA3, PNPLA7, POFUT1, POLR2C, POU2F1, PPFIBP2, PPIL6, PPL, PPM1D, PPM1E, PPM1K, PRAG1, PRDM2, PREP, PRKAA2, PRKACB, PRKAR1A, PROSER3, PRR22, PRSS1, PRTN3, PSAP, PSMD7, PSTPIP2, PTBP3, PTGER3, PTGR1, PTPN13, PTPRN2, PTRH2, PVALB, PYCARD, PYDC1, QDPR, QSOX2, RAB11A, RAB11FIP1, RAB15, RAB29, RAB4A, RAB5B, RABL2A, RABL2B, RALGAPA2, RAMP1, RARS2, RBM20, RBM34, RCAN1, RDH10, RECQL5, RELL1, RETREG1, REX1BD, REXO2, RFK, RFWD3, RGL3, RGS9, RHPN2, RIC8B, RIMBP3C, RIMKLA, RIT1, RLIG1, RNASE9, RNF144B, RNF152, RNF182, RNF19A, RNF38, RPS6KB1, RTN1, RTN4IP1, RUMY2, RUMY4, RUNX1, RWDD1, SACK1H, SAMD1, SBSPON, SCGB1D2, SCNN1B, SCUBE2, SDCCAG8, SEC14L4, SEC16B, SEC62, SEMA3C, SEMA3E, SERINC1, SERPINB6, SERPINI1, SETD1B, SEZ6L2, SF3B3, SGK3, SGMS1, SH3RF2, SHISA2, SHISA9, SIAH1, SIGLEC15, SIPA1L2, SLC14A1, SLC16A4, SLC1A1, SLC22A23, SLC24A3, SLC25A21, SLC25A38, SLC28A1, SLC30A1, SLC38A12, SLC39A1, SLC44A1, SLC4A10, SLC4A7, SLC51A, SLC52A1, SLC5A6, SLC5A8, SLC6A4, SLC7A6OS, SLC9A1, SLFN12, SLITRK6, SMAP1, SMARCAL1, SMG5, SMIM8, SMPDL3A, SNAPIN, SNTB2, SNX1, SNX22, SP5, SP6, SPAG5, SPANXB1, SPATA17, SPATA4, SPATA6, SPIN3, SPIRE2, SPSB1, SPTLC3, ST8SIA6, STARD10, STARD5, STEAP4, STIM1, STK11IP, STK32B, STK36, STMN4, STXBP1, SUB1, SULF1, SULT2A1, SUPT4H1, SUSD1, SUSD2, SWAP70, SYT10, SYT17, SYT4, TACC2, TACO1, TAGLN2, TAPT1, TAX1BP3, TBC1D10A, TBC1D22B, TBCK, TC2N, TCF25, TCF3, TCIM, TDRD5, TECTA, TEKT2, TENT5B, TERF2IP, TEX14, TEX19, TFF3, TGFA, TGFB2, TGIF2, TGM3, THAP11, THOC6, THRSP, THUMPD1, TIAM1, TIGD2, TIPE1, TLK2, TLN2, TLR5, TM4SF1, TMC5, TMEM102, TMEM123, TMEM181, TMEM208, TMEM242, TMEM54, TMEM63A, TMEM86A, TMPO, TMPRSS7, TNC, TNFRSF11B, TNFRSF12A, TNFRSF18, TNFSF15, TOM1, TP53BP2, TPM1, TPST2, TRAF4, TRAPPC2L, TRH, TRIM25, TRIM31, TRIM36, TRIM37, TRIM45, TRIM6, TRIM77, TRIP6, TROAP, TRPS1, TSEN54, TSPAN12, TSPAN13, TSPAN8, TSPYL1, TSPYL4, TTC22, TTC39A, TTC39B, TTLL1, TTLL7, TXNDC16, TXNRD1, UBALD1, UBE2E3, UBN1, UBQLN2, UBQLN4, UCK2, UGDH, UGT2B7, UGT3A1, UNC13D, UNK, UPRT, USE1, USP10, USP22, USP30, USP32, USP54, USP6, USP6NL, UTP4, VANGL1, VGF, VLDLR, VPS33B, VPS35L, VPS4A, VPS50, VTCN1, VTN, VWA5A, WDR4, WNT5A, WSB2, WWC3, WWOX, YAP1, YBX3, ZBTB18, ZBTB44, ZBTB7C, ZC3H18, ZDHHC13, ZDHHC2, ZFAND4, ZFP36L1, ZFP36L2, ZMAT4, ZNF233, ZNF385A, ZNF385B, ZNF385D, ZNF469, ZNF500, ZNF703, ZNF792, ZNF804B, ZNF821, ZNG1F, ZNRF2, ZSCAN31
Column: pgen.1006279.s009.xlsx-Sheet1-Unnamed_9

Paper: PMC5010247 (part 1 of 2)
